Source: Rummagene, which extracts columns of genes from supplementary tables. Genes are given as human symbols even where the study used another organism, and not in the table's order.

Genes (6): ABCG5 ADCY3 DNAJC27 DYNC2LI1 EFR3B THADA
Column: NIHMS474899-supplement-2.docx-22-Supplementary_Table_4_continued_3

Genes (8): ACTL6A DNAH5 GRIP2 GUCY1B1 MAGI1 MCCC1 MRPL47 NDUFB5
Column: NIHMS474899-supplement-2.docx-23-Supplementary_Table_4_continued_3

Genes (7): BDNF DNAH11 GALNT10 KLHL32 RNLS TFAP2B TXLNB
Column: NIHMS474899-supplement-2.docx-24-Supplementary_Table_4_continued_3

Genes (7): ABTB3 FTO LAMP5 NRXN3 PKM QPCTL UGGT2
Column: NIHMS474899-supplement-2.docx-25-Supplementary_Table_4_continued_3

Genes (25): BDNF CADM2 CDKAL1 DNAJC27 ETV5 FANCL GPRC5B KLF9 LINGO2 LRP1B MAP2K5 MTCH2 MTIF3 NEGR1 NRXN3 NUDT3 PCSK1 PRKD1 PTBP2 RPL27A SLC39A8 TFAP2B TMEM18 TNNI3K ZNF608
Column: NIHMS474899-supplement-2.docx-34-Locus

Genes (7): FTO GP2 KCTD15 MC4R QPCTL SH2B1 TMEM160
Column: NIHMS474899-supplement-2.docx-35-Supplementary_Table_12_continued

Genes (7): BDNF DNAJC27 FTO MC4R NUDT3 PTBP2 TMEM18
Column: NIHMS474899-supplement-2.docx-36-Unnamed_0

Paper: PMC3694490
